Paper: PMC10528439
Source: Rummagene, which extracts columns of genes from supplementary tables. Genes are given as human symbols even where the study used another organism, and not in the table's order.

Column: v319.xml-Table_1-Gene
Genes (18): TTK, LTN1, CASP5, CKAP2, SLC22A9, MSH3, TAF1B, AIM2, OR7E24, ADCY1, MARCKS, SLC35F5, SEC31A, RNF43, OGT, TGFBR2, SETD1B, MYH11
